Paper: PMC5998874
Gene lists read by software from the paper's tables and supplementary files (Rummagene). Names were converted to human gene symbols, whatever the organism studied; row order is not kept.

Column: 12918_2018_564_MOESM2_ESM.xlsx-Sheet1-TCGA_STAD
Caption: expression datasets were listed in Table 3. Among the top 10 DRGs for Chinese (GSE541**2**)  Table S1. DRN meta-analysis of gastric cancer, https://www.synapse.org/#!Synapse:syn10154163 (XLSX 98 kb)
Genes (21): GATA6, PTK7, PAX5, PLAU, HNF1A, GATA3, E2F1, IKZF1, SOX9, FOXD1, POU3F1, IRF1, FOXL1, DAND5, XBP1, FOXF2, E2F2, CEBPA, HOXA3, MYCN, BRIP1

Column: 12918_2018_564_MOESM2_ESM.xlsx-Sheet1-Unnamed_1
Caption: expression datasets were listed in Table 3. Among the top 10 DRGs for Chinese (GSE541**2**)  Table S1. DRN meta-analysis of gastric cancer, https://www.synapse.org/#!Synapse:syn10154163 (XLSX 98 kb)
Genes (476): SMO, OSBPL7, HNF1A, CPNE5, CREB5, NUAK2, IL22RA1, PLCL1, CBR3, NINL, FOXQ1, MMP1, KIF3C, DRAXIN, CRACR2B, KCTD15, DEPDC1, LRRC4C, LLGL2, ACSL5, TMPRSS4, KCNG2, C1orf210, IRF5, SLITRK3, TOX, HABP2, MYCL, SRD5A1, EPCAM, FGD6, ERRFI1, SPSB4, TBC1D30, WWTR1, TSPAN18, RAB30, FUT9, PRDM16, IMPA2, RTBDN, CORO2A, MEGF11, HHIP, VAV3, H2BC15, KCNA3, CELSR3, KRT13, GRIA4, ERO1B, MEIS2, P2RY10, ITGB6, YDJC, DENND2D, GPX2, OTOP3, BSPRY, CNTNAP3B, DPF1, NFASC, SH2D4A, CRB3, GATA6, SLC22A3, GRIN2A, NAT1, SERINC2, AQP4, ESR2, ANXA10, CGN, ZNF704, HPN, SPAG16, IRX3, SLC44A4, LIX1L, CEP126, ZNF483, SDCBP2, ISG20, PTPN7, CACNA1A, L3MBTL4, DSP, TPM1, YIF1B, CDYL2, PLAU, C19orf33, HOXB4, ITGA6, NID1, SEL1L3, ANGPTL2, NECTIN3, NXN, NRAP, UNC13C, TCF7L1, LRRIQ1, GALNT3, TP53INP2, HES5, TMEM132E, CLDN18, TSNAXIP1, NBEAL2, TOX3, ARHGEF28, BCL2L15, FOXA2, EZH2, NFIA, SEZ6L2, RAB33A, CEP55, IRF1, SATB1, HNF1B, EMB, ADAM23, LPP, IGFBPL1, CARD10, ASF1B, PDIA2, PRIMA1, BRI3BP, LRRC69, HSPB1, MMP15, SETBP1, CHMP4C, GATA5, MS4A1, SCN2A, CENPM, GRIK2, PDLIM2, GRHL2, DACT2, DPP10, SLC37A4, HEPH, KL, FGL1, SLITRK4, HSPA2, ELAPOR1, TENM2, WNT7B, C2orf15, SLC16A11, NTSR1, SOX2, NWD2, CGREF1, SCO2, HDAC9, PLEKHH2, RRM2, SORCS3, ANK1, CPNE9, CDC42EP1, POLD1, HCK, SUSD2, PRKACB, KLHL13, GMIP, PPM1E, VANGL2, SPRED3, RASSF5, KCNMB4, H2BC12, BATF2, RASGEF1C, EPHB6, STUM, SAMD10, FEV, TEAD1, IL1RAPL1, CXCR4, PTCHD1, GDPD1, IL17D, ELAPOR2, GHR, LRRC8E, FXYD5, DZIP1, CCL20, NRIP3, MLPH, ADAMTS14, VSTM2L, FAM167A, SH2D4B, SLC22A23, ARHGAP4, RBM47, LRRTM1, OPCML, GOLT1A, SLC6A4, JPH1, RORA, SLC9A5, GABRA5, PMEL, TMPRSS2, DUOXA1, FBXO32, MAL2, KRT20, FGFR3, ADAP1, EPHB3, IRX5, GPSM3, TRPC1, KCNQ1, TTYH3, ABCD1, PHACTR3, SOX21, CTHRC1, AMDHD1, TMEM170B, ETV5, LYG1, MYCN, TACC3, PDZD7, CEBPA, RPP25, GATA4, RORC, CADM1, MASP1, TNFRSF19, ELAVL3, IL17B, SHISA9, TNFSF15, WNT5A, ABI3, PBX1, UST, FOXA1, MACC1, RND2, SPACA6, CCDC74A, GKN2, HS6ST3, CDCA3, SNCAIP, SATB2, PCP4L1, CLDN1, LAMA3, LONRF1, BAG3, ADORA1, KLK1, KCTD7, DUSP4, SGK1, CMPK2, PTPN14, BMF, FAM171A2, RASAL1, POU2AF3, HEPACAM2, PROX1, PLCB1, ELMO3, KIF2C, MPPED2, LFNG, DMD, GSTO2, ZNF532, CBX2, TMEM145, EFNA5, KLHDC8B, BMP6, NXNL2, GDNF, LIX1, KLF4, KCND2, ABLIM3, KCNS2, INSM1, TET3, RGPD5, PYROXD2, LAMC3, TMOD2, TAFA4, DLX1, BEND6, SYT1, HTR3A, RAB25, SLC39A8, FOXF2, SLC18A1, DGAT2, FAM110A, TLE2, RRAGD, MCM2, NRG4, CTF1, TRNP1, GPRC5A, SPC24, DPY19L2, RHOBTB1, INAVA, SBK1, MST1R, RUNX1, OVOL2, TNNI1, HS3ST3B1, TXNDC5, BICDL2, PAQR5, HOXB7, ETV4, EPHB2, WWC1, MACROH2A2, EFNB3, PRDM8, TNFRSF12A, ST8SIA1, ALDH3A1, DKK1, CHODL, AADAT, ESRP1, SHISA2, PCSK2, HAMP, UNC13D, LIPF, ABI3BP, FKBP10, SACK1F, JAKMIP3, ADGRF4, ARPC1B, PTPN3, GFOD1, MYRF, KLHDC7A, TUBB3, LAMC1, C1orf21, ETV2, GRM6, SERPINF2, GPRC5B, CLIC5, ARRDC4, PRKN, DGKH, WNK2, ZBTB20, TCEAL3, HCN4, SMAD6, VAV2, STX1B, ATP2B2, TCF7, SLC39A11, CACNB4, LEF1, SACK1G, BCL6, UBE2C, KLHL35, PLEKHG6, SERPINA1, SYDE2, PLS1, TXNIP, KCNC3, APLN, FGFRL1, C3orf70, MUCL3, SLC7A8, MARCKSL1, C3orf80, RMI2, BARX2, CLDN2, PCSK1, KDF1, SH3TC1, SYNE1, ZSWIM4, BRME1, DMKN, CMTM5, ERBB3, KIAA1549, PTTG1, RAB34, PITPNM1, CELF2, CIART, COL4A1, PIM1, WNT10A, HAPLN1, MDK, MID2, WNT1, EPB41L4A, GLDN, POU3F1, RHBDL3, KANK1, PRDM1, GALNT5, NTRK2, ANGPTL4, ART3, CCNO, SULF1, GPR25, ZFY, STXBP6, COL4A6, LCK, H2BC5, CCNJL, LRRTM4, UCN3, CORO6, CPA2, TMEM38A, RHOD, CAMK2A, KCNH7, ZNF367, LGALS4, SDC1, KIF18B, TSPAN1, IKZF1, TENM1, ASCL2, SIDT1, IGF2BP2, MAPK13, IGSF9, ADCY1, CHN1, WASF1

Column: 12918_2018_564_MOESM2_ESM.xlsx-Sheet1-GSE54129
Caption: expression datasets were listed in Table 3. Among the top 10 DRGs for Chinese (GSE541**2**)  Table S1. DRN meta-analysis of gastric cancer, https://www.synapse.org/#!Synapse:syn10154163 (XLSX 98 kb)
Genes (30): EPAS1, SP1, JUNB, FOXO3, MYC, PAX6, GATA6, FOXO1, XBP1, JUND, SOX9, CBFB, FOSB, TP53, NR3C1, MYB, MEF2A, HOXA5, HSF2, RNASEH2A, FOS, TGIF1, NFIL3, BAX, CREB1, EGR3, ZNF423, BPTF, NFYB, CEBPA

Column: 12918_2018_564_MOESM2_ESM.xlsx-Sheet1-Unnamed_6
Caption: expression datasets were listed in Table 3. Among the top 10 DRGs for Chinese (GSE541**2**)  Table S1. DRN meta-analysis of gastric cancer, https://www.synapse.org/#!Synapse:syn10154163 (XLSX 98 kb)
Genes (674): CFL1, SYAP1, TRIM28, RBMS1, KCTD15, PDS5A, PRIMA1, CHUK, ZNF207, PPP1R3E, ABHD17B, CDCA4, TBX3, DEK, LTBP3, CNOT3, SCUBE2, UQCR10, C1orf226, ZSWIM6, OARD1, KCNK5, RIMS2, LRRN4CL, IRF2BP1, LIMA1, ARFGEF3, RAB11FIP3, GXYLT1, MRGBP, GABBR1, ZNF469, NRAS, HOXB7, TUBA1A, TRIO, SLC31A1, ITGA7, SIRT7, ANXA13, LMNA, ATOSA, DNAJB2, TFF2, SLC38A1, TXN, HSD11B2, AIDA, HEPACAM2, CDX1, RRAS2, XPR1, VEGFA, CNN2, ZFP36L2, IGSF8, SIM2, CDCA3, ARF6, CHD3, TTC8, CAPG, WDR3, FADS2, PCDH9, PLSCR3, TIGD1, RPRD2, CASC3, GNPTAB, TOMM40L, RNF19B, ARPC4, MLF2, PRRG4, PPP4C, ASS1, PPM1D, NPTX1, KCNH2, COPZ2, ARPC1B, FOXO3, MXI1, NUP50, MYCBP, ZNF281, SLC7A9, MAFB, PIK3R3, IGFBP4, ERC1, MAGED1, BICC1, DACT1, GDPD2, CDK8, SLC4A2, KRT8, RIPOR3, NEBL, EPHB2, SGMS1, VCF1, PLN, ENPP3, PAX6, OTUD1, SMARCA2, VSIG1, LIMD2, TRIM33, REV1, FOSB, DUSP3, ADAP2, PHLPP2, TENT5B, CAPN6, ISOC1, MAD2L2, SLC25A1, KCTD1, ERF, SFMBT1, CAPN2, HOXA10, EHMT2, FBXL17, CAPN9, OLFML3, RAD17, FKBP1A, OAT, ENTPD7, RC3H1, DNAJC1, NPAT, PRICKLE1, ETV5, CLCA1, MAFG, BAX, KPNA2, FLNB, SESN2, IQSEC1, MTURN, THEM4, SMARCD3, PDCD10, TFAP2A, ATP1B3, ACOT7, GMDS, BAHD1, DOCK1, FNDC1, LAPTM4B, PECR, BTBD3, TMEM45A, CTNNBL1, PWWP2A, SPOP, SBF2, TRAPPC1, CS, TCEAL2, EPS8L2, NR2F2, HEY1, CCDC9B, NAA35, ERLIN1, FAM216A, ETNK1, SMARCC1, RUSC1, COL11A1, DHRS9, SPTAN1, ATP5MC3, MUC1, CRYZL1, SIX2, TFF1, SKAP2, FBXO28, REEP6, LACTB2, PAIP2B, GLDN, OAZ2, TBC1D8, WIPF2, ENTPD1, TMTC2, RBM3, COQ8A, DLG3, HMGB2, CARM1, CAMTA1, KBTBD11, LAMA4, DLST, FAM20C, CHKA, MAN1C1, C7, CCNDBP1, DPH3, NUAK1, TUT7, DGKD, KLHL21, ZCCHC2, SPTBN1, FZD4, CDH1, TMEM181, PLCB3, PWWP2B, MTHFS, MSL2, ZNF385A, ARL6IP6, SLC60A1, EXOC5, ADRB2, BEX3, PLEKHG6, DPP4, CCNB1, C1orf21, SOSTDC1, PSME3, MICU2, NAT1, SEMA5A, GNAZ, TTK, STOX2, GPA33, HCCS, ID1, TMEM259, ANXA10, ZYX, NLK, FOXA3, VASN, IFTAP, EFS, IRX3, BEX2, TMCC3, RAI14, NR1I2, PFN1, PPTC7, AURKA, VPS72, FABP4, CYP2C18, RCAN2, MGP, GXYLT2, MALL, ENDOD1, HSPA5, ATP5IF1, BUB3, ZFP90, CD93, STARD10, SLC52A2, THOC2, PFKM, LSR, SYTL1, CMAS, MACF1, SLC7A5, TRIP10, TRIB1, BAG3, SLC6A14, SHC1, CTF1, HSPG2, JUND, CYGB, APAF1, RBPMS2, GNAI2, TMEM59, STRBP, SERPINE2, GRHL2, FBP2, TFDP2, RNFT1, ARHGEF28, GPC3, TAPBP, PRICKLE2, GAREM1, MAP7D1, ADSS2, MBD4, PSMA2, PDIA2, GET3, NOVA1, ERI3, CEP192, DPYSL2, ICA1, EPHA1, CORO1C, SAMD8, PER1, SETD7, DGAT1, OXNAD1, CCNE2, POLD4, CDC25B, GRK5, G0S2, FOXP4, HNRNPH2, ABCC10, INPP1, USO1, GJB3, PIK3R1, ID2, TIMELESS, UBTF, PEPD, CYLD, SLC25A23, CGN, PRPF40A, PBDC1, PANK3, FAM219A, PAQR4, PSD3, SLC3A1, EHD2, BAMBI, HMGCR, UXS1, SFXN1, UBE4B, FAHD1, NAPA, UPP1, USP3, ZNF703, ETFDH, CALU, SLC37A4, DDA1, ANK3, IMMP1L, PPP3CA, EPAS1, TMEM243, LAMB1, NR3C1, YWHAZ, DECR2, ITPKA, MON2, TMEM185B, LGR4, GAST, MEIS1, SPHK1, FUT4, CMC1, INSM1, FEM1C, CYB5R3, TM9SF3, ADAM19, FNDC3A, RALGDS, SHB, ABHD15, MYOCD, SLIT3, TMEM53, MFAP5, TGIF1, NQO1, SGK3, MSANTD2, NXN, ANP32A, EEIG2, DNAAF9, CAMK2N1, CCDC28A, HIVEP2, RTKN, SPRED1, ANKRD12, SMIM3, UCKL1, SGTB, XPNPEP1, SLC16A3, CCND2, NISCH, SPINK5, TRAK2, SOCS5, SLC29A1, SSR4, ATP13A1, MARCKSL1, TBC1D9, LOXL1, GPBP1L1, AGPAT2, PTP4A1, APLP1, RGS1, P4HB, H1-2, RHOB, OCRL, DHRS1, SELENOI, RIPOR1, GJA1, XBP1, TIGAR, LMOD1, GSAP, CLDN15, XRCC4, OXR1, SLC25A12, DGKZ, NT5C3A, NPEPL1, GLS, LTBP1, HEATR5A, TSPYL5, RCAN1, AMFR, SAR1A, EPCAM, COLEC12, PLEC, LPL, POLI, DES, C19orf25, KLHL13, ACSL5, AHDC1, PDCD6IP, CACHD1, TCF12, CAPRIN1, KIF1C, PPT2, HABP2, ARL5B, SIRAL1, PDE4A, HECTD3, EML1, MBNL1, ITGA3, PURA, TRNP1, PCYT2, RETREG1, THBS4, DMD, FMOD, TNIK, F2RL1, YWHAE, TMEM38A, BNIP3L, THBS2, SEC23A, SLC25A37, PRKAB2, COL14A1, FKBP9, ROR1, CENPT, PIGV, KDM6B, PMP22, HINT1, FKBP5, USP1, MRRF, CDKN2C, HLTF, ZC3H6, CCDC51, H2BC21, FLAD1, UNC13B, CLINT1, TUT4, ATP4A, PCLAF, GPR155, ZBTB20, GGT7, ATP6V1D, RC3H2, NRARP, TERF1, BAZ2A, JADE3, OBI1, DNAJC7, DICER1, RBKS, GUCY2C, TM6SF2, RAB40B, C1S, SMAD7, SPSB1, CXCL17, EBAG9, ESCO1, MTHFD2, CD47, VAT1, FOXP1, KRT19, CSRNP1, NOL4L, WDFY1, SMAD6, NR1H3, PPP2R3A, PTPRK, MCRIP1, CDC37L1, GINS1, ITGA5, CLEC14A, SCN1B, CD9, SYNE1, PRR14, MTCH2, DCUN1D4, PPM1L, CNOT9, CMTR2, TMEM88, AGPS, IFNGR2, NABP2, PM20D2, PKM, TSLIG1, DIDO1, VEGFB, CBX6, DIPK2A, EPB41L1, LIMK2, CAPN8, ADRM1, RGS2, BHLHE40, SPC24, SLC39A13, ANG, CCNE1, SLC25A39, CELSR2, ARHGAP27, DLC1, MID2, ATL3, ZNF367, CAVIN1, ATXN2L, PDGFD, PRR5, SCRG1, RGL1, DCLK1, EBP, CLU, CDC42BPA, HSPB6, LRFN4, STK24, PCSK7, TOP2A, PPP2R1B, LPAR2, SLC46A3, YPEL3, PPP1R9B, TRAK1, PPP1R1B, SLC35F1, RNF144B, SFRP2, CCDC59, LCAT, GPC4, LIPG, FBXL2, FOXN3, CIB1, GLIPR2, RPIA, CIZ1, EPHX2, DRAM2, CXCL16, FHL1, PLA2G2A, GSTP1, MAD2L1BP, SMAP2, SYNCRIP, FRYL, COL15A1, BMPR1A, FCGBP, RAP2C, DUS4L, CIDEB, DNAJB9, SYNPO, CYFIP2, MSMB, MIDEAS, CHPF, GKN1, DUSP4, AP1S1, AK4, TBC1D19, FKBP11, TRPC1, LZTS2, ITIH5, TPK1, EVA1C, OSBPL9, CITED2, BHLHE41, DDC, BMAL1, ZDHHC13, TRIM47, MIS12

Column: 12918_2018_564_MOESM2_ESM.xlsx-Sheet1-GSE24375
Caption: expression datasets were listed in Table 3. Among the top 10 DRGs for Chinese (GSE541**2**)  Table S1. DRN meta-analysis of gastric cancer, https://www.synapse.org/#!Synapse:syn10154163 (XLSX 98 kb)
Genes (22): FOSB, SOX5, NFYC, STAT5A, MRPL36, FOSL1, MYCN, GATA3, CEBPB, IL10, AHR, XBP1, POU2F1, GATA6, TGIF1, STAT2, DDIT3, IRF2, SOX9, PTK7, EPAS1, IRF1

Column: 12918_2018_564_MOESM2_ESM.xlsx-Sheet1-Unnamed_11
Caption: expression datasets were listed in Table 3. Among the top 10 DRGs for Chinese (GSE541**2**)  Table S1. DRN meta-analysis of gastric cancer, https://www.synapse.org/#!Synapse:syn10154163 (XLSX 98 kb)
Genes (254): GAPDH, IRF1, CDYL, TMEM106B, PRDX6, TOP1, MPC2, STRAP, H2AX, SMAD3, P2RY1, IWS1, TTC1, CALM2, KLK13, TRAK1, TRIM35, UHRF1, ITGB1BP2, SLC20A1, NFYC, AREG, LIMS1, MYH14, SPTY2D1, HOXC12, ZFX, PPP1R14B, OSBPL9, HMGA1, DMKN, ESRRG, AMBN, TKFC, CITED1, CNOT7, P4HB, YWHAE, LGALS4, SYNE2, ZNF462, LIPF, SDCBP2, LRP3, NDUFS8, TXNDC12, NUP62CL, SGTB, POLR1D, DDC, ACTR3, C11orf58, HMGN3, E2F3, ZNF608, IPO11, PRDM10, FKBP4, TRPC6, DGKQ, KIAA0825, PHF21A, PALMD, WAPL, ALDOB, DOC2A, ZC3H15, HES6, ZC3H14, SMYD5, LTAP1, USP34, ACSL5, SH3BP4, TOX3, CHST7, OAT, SKAP2, ATP5PF, TNFSF15, CLDN4, EDN3, GNL3, RPS29, PDHA1, MTUS1, DNMT3B, ZNF609, GSTP1, BPHL, ADRM1, FBN2, PSMA2, TSC22D1, VCAM1, TRIM33, TMEFF2, SLC2A1, FABP2, ABHD2, AARSD1, FHL1, CCNB1, TRPC4, MLF1, MAEL, TUBB3, ERCC2, BCL7C, HLA-C, WEE1, GZF1, NQO1, NKX2-8, BTF3, CBX4, PFKFB3, SMAD2, TRPM4, MAZ, HEPH, SLC1A5, EML1, CNN1, TIMP4, UBD, RPL8, SHMT2, GPC3, KCNJ16, IK, SYNPO, DYNLL1, DDX50, LPO, FABP4, KLK8, MME, SLC25A27, ZNF277, VILL, MAFG, IMP3, ETV6, USP1, POPDC2, ITK, TRIM8, SMAD7, DPYSL2, ANK2, LGALS2, STEAP3, ADD3, LRP1, DTX4, RHOQ, TMED1, FGF7, CCND2, ASF1A, CXCL10, EID1, POLR2L, GKN1, CCDC6, STAM, PKP4, MB, TRIB1, IGFBP7, ARHGEF6, GLMP, HSP90AB1, INHBA, ARHGAP12, TNNT3, RARA, ERBB3, DPP4, MYO15B, MBTD1, TNXB, CDK5R2, TRUB1, PDLIM2, EIF3H, RIC8B, TGIF1, EYA1, PI15, SPOCK3, ISG15, ITGA5, SEMA3E, TCF12, CRLS1, SLC7A2, PRMT1, HERPUD1, SOX9, JUP, FMOD, CSF2, PFN1, MMP7, PTDSS1, ARPC4, BOK, SCN2A, ITGB8, FAP, SESN1, CLDN15, BCAS3, TRIM31, COL14A1, FASTK, TM4SF20, ATP13A3, TNK1, CXCL14, SH3BGRL, H2AC4, NEDD4, SYTL2, TOM1L1, RGS5, ERBB4, TRIAP1, CHRM2, GPD1L, ACLY, CRISP2, TXNIP, TRIB3, FUT9, GALNT3, PDE3A, EML2, ZNF703, TNFSF13B, RPS18, MGAM, HSD17B12, PPIL1, MYLIP, RGS3, RHOBTB1, MORF4L2, SPRY2, HSPA5, CYLD, GREM1
